Paper: PMC10267749
Gene lists read by software from the paper's tables and supplementary files (Rummagene). Names were converted to human gene symbols, whatever the organism studied; row order is not kept.

Column: fgene-14-1153518.nxml--Expression
Caption: network (Figure 6A) and filtered the top 20 hub genes using the Cytohubba plugin (**Table 4**)  Functional information of the top20 genes selected from the PPI networkBRD4CBLCBX1CCNG1CDK19CDKN1ACKS2CNIH1COMMD8COPS2CREBBPFHL2FOXO3ITGB3KAT6AMECP2RPS2RUNX1SNX16ZFHX3
Genes (38): H3C8, GPR17, GHSR, OLIG2, HOXA3, SEMG1, H3C15, NDUFAF3, KCNT2, SPINK8, PLAAT1, CNTNAP3B, CXCL11, CSMD1, CAPN13, FGF8, FOXI1, CYP4F2, BTNL3, HIGD2B, DDAH1, CSF2, THEM5, CTAGE15, HBE1, MIA, GPR176, CCL18, TEX15, RSPO4, DAAM2, SPDYA, SPESP1, C16orf96, H3C14, C2CD4D, OGN, MSLN

Column: fgene-14-1153518.nxml--Gene
Genes (20): COMMD8, FOXO3, CCNG1, MECP2, ITGB3, BRD4, CBL, CDKN1A, CREBBP, KAT6A, SNX16, CKS2, FHL2, CNIH1, ZFHX3, RPS2, COPS2, CBX1, RUNX1, CDK19

Column: Table1.XLSX-Sheet1-mRNA
Caption: Click here for additional data file
Genes (40): CAPN13, CNTNAP3B, GPR17, PLAAT1, MIA, FOXI1, RSPO4, NDUFAF3, H3C8, CXCL11, SPINK8, TEX15, GHSR, SPDYA, RAMP3, CSF2, KIAA1614, HOXA3, C16orf96, CCL18, CTAGE15, CYP4F2, DAAM2, DDAH1, CSMD1, OGN, H3C15, BTNL3, C2CD4D, OLIG2, H3C14, GPR176, SEMG1, SPESP1, THEM5, KCNT2, FGF8, HBE1, HIGD2B, MSLN

Column: fgene-14-1153518.pdf-3-Expression
Genes (19): OLIG2, GPR17, FGF8, SPDYA, CTAGE15, MIA, GPR176, SPINK8, TEX15, HOXA3, MSLN, RSPO4, CAPN13, GHSR, CYP4F2, C16orf96, FOXI1, CNTNAP3B, DAAM2

Column: fgene-14-1153518.pdf-5-Gene
Genes (11): CNIH1, CBL, CKS2, CREBBP, BRD4, CDK19, CCNG1, COMMD8, CDKN1A, CBX1, COPS2

Column: fgene-14-1153518.pdf-6-Gene
Genes (9): KAT6A, ITGB3, RPS2, MECP2, FOXO3, ZFHX3, SNX16, RUNX1, FHL2
